Paper: PMC7398905
Source: Rummagene, which extracts columns of genes from supplementary tables. Genes are given as human symbols even where the study used another organism, and not in the table's order.

Column: 41525_2020_135_MOESM7_ESM.xlsx-Sheet1-Unnamed_3
Caption: the more expensive experimental genotyping approaches. Lastly, even though our comparison is focused on CYP2D**6**  Supplementary Data Set 6
Genes (10): CYP2A6, CYP2C19, CYP2C8, CYP2C9, CYP2D6, CYP3A4, CYP3A5, CYP4F2, DPYD, TPMT

Column: 41525_2020_135_MOESM7_ESM.xlsx-Sheet1-Unnamed_5
Caption: the more expensive experimental genotyping approaches. Lastly, even though our comparison is focused on CYP2D**6**  Supplementary Data Set 6
Genes (42): CYP19A1, CYP1A1, CYP1A2, CYP1B1, CYP26A1, CYP2A13, CYP2A6, CYP2B6, CYP2C19, CYP2C8, CYP2C9, CYP2D6, CYP2E1, CYP2F1, CYP2J2, CYP2R1, CYP2S1, CYP2W1, CYP3A4, CYP3A43, CYP3A5, CYP3A7, CYP4B1, CYP4F2, DPYD, G6PD, GSTM1, GSTP1, GSTT1, NAT1, NAT2, NUDT15, POR, SLC15A2, SLC22A2, TBXAS1, TPMT, UGT1A1, UGT2B15, UGT2B17, UGT2B7, VKORC1
